Paper: PMC5681769
Gene lists read by software from the paper's tables and supplementary files (Rummagene). Names were converted to human gene symbols, whatever the organism studied; row order is not kept.

Column: 12917_2017_1255_MOESM1_ESM.xls-Tabelle1-Unnamed_0
Caption: fish that had received banana leaves and maize leaves, respectively (Table 2, Additional files **1**)  Feed consumption. Feed consumed during the experiment. This data summarise the feed consumed over the course of the experiment for each tank of fish. This data is calculated with and without taking the supplement into accounts. (XLS 75 kb)
Genes (12): BAG6 C6orf47 CLIC1 F10 F2 F3 F5 F8 F9 GPANK1 MSH5 PRB3
